Paper: PMC6550127
Gene lists read by software from the paper's tables and supplementary files (Rummagene). Names were converted to human gene symbols, whatever the organism studied; row order is not kept.

Column: CAS-110-1883-s004.xlsx-S_table_1-Supplementary_Table_1_candidate_targets_predicted_by_4_bioinformatic_databases
Caption: the 4 databases, 23 genes were identified as miR‐331‐3p target candidates (Figure 4A, Table **S1**)  Click here for additional data file
Genes (23): CYTH4, RCC2, KDELR1, POLDIP3, ERBB2, DCLRE1B, PHLPP1, SREBF2, EARS2, ZNF721, SLC9A1, VAV2, GTF3C4, NACC1, HOXC4, SMG5, SOCS1, NRP2, DYNC2I1, MNT, POLR3H, GNB2, ABI2
